Paper: PMC2745660
Source: Rummagene, which extracts columns of genes from supplementary tables. Genes are given as human symbols even where the study used another organism, and not in the table's order.

Column: pone.0007192.s011.xls-Ago2_IP_Novel-Unnamed_7
Caption: sequences comprising all the putative precursors along with genomic alignment positions is found in **File S2**  Excel file containing all microRNA predictions and expression levels. Contents of worksheets: 1. H1 predicted microRNAs: the list of 818 predicted microRNAs filtered as described in Figure 2B. This sheet matches the BED file in Supplemental File 2. 2. Ago2 IP novel: the 146 predicted microRNAs that were found to be enriched following Ago2 IP compared with IgG IP. The mean enrichment is shown for each stage (ESC and NSC). Also listed are the mature sequence of the predicted microRNA, the calculated seed (positions 2–8), a hyperlink to the TargetScan web site to search for targets, and the known human microRNAs matching the seed sequence. 3. Ago2 IP known: This sheet lists the 609 known microRNAs found to be enriched by Ago2 IP over IgG IP (see mean enrichment values). 4. hESC lines: The calculated counts per million expression levels in four human stem cell lines at two differentiation stages, used in creating Figure 3A. 5. Clustered expression: The calculated counts per million expression levels for all 609 known and 146 predicted microRNAs in three stages of hESC (ESC, NSC, and NRP), two iPS cultures (ESC and NSC, obtained from WiCell), and three adult tissues (brain, heart, kidney). Also listed are the cluster numbers matching Figures 3C, S6, and S7).(0.55 MB XLS)  Click here for additional data file
Genes (49): CLYBL, GCH1, PRKD2, PITPNM2, HMOX1, PLEKHM1, CTBP2, ARFGEF3, MYH10, CLCN5, ANTXR1, SLC6A16, DRD2, SCARA5, ADAMTS12, AMH, KLF7, TTLL11, SNCB, BABAM2, COLQ, APC2, RABL6, SORCS2, DNAJC5, NCS1, SH2B2, HOXB3, OPCML, PRDM16, CFAP45, ANP32A, ADGRB2, CKS1B, EBF3, AMOT, RBFOX1, ARFGAP1, VTI1A, HTR2C, SPTBN5, L3MBTL4, MYO5B, ARHGAP17, ASTN1, ADAMTSL4, NAV2, LAMB3, EIF2AK4
